Source: Rummagene, which extracts columns of genes from supplementary tables. Genes are given as human symbols even where the study used another organism, and not in the table's order.

Genes (15): SPARCL1 NRCAM CNDP1 CHGB PCSK1N NCAM1 APLP1 CLSTN1 THY1 CHL1 APP PTGDS SCG3 DKK3 CHGA
Column: 12014_2024_Article_9493.nxml-Table_2-Protein_Name

Genes (11): S100B APOC1 APCS KLKB1 IGFALS PON1 APOB F10 CPN2 ITIH2 C6
Column: 12014_2024_Article_9493.nxml-Table_3-Protein_Name

Genes (16): TUBA1B TPP1 HPRT1 TMEM132A S100B PPIB GALNT2 WFIKKN2 CKB HEXB CTSA FUCA2 S100A8 PROZ CTSL AGRN
Column: 12014_2024_Article_9493.nxml-Table_5-Protein_Name

Genes (34): ACSBG2 APOC3 APOA1 AFM A2M ACTBL2 TTLL3 AMBP APOE APOH APOD ACTA2 APLP2 ALB ANXA5 ADIPOQ ALDOA APOC1 APOM APOA4 ALDOC ACTB A1BG ATP6AP1 ATRN AGT ABHD14B AGRN APCS APOA2 APOL1 APOC2 APOB AHSG
Column: 12014_2024_9493_MOESM2_ESM.pdf-0-Protein_Name

Genes (41): C6 B4GAT1 B2M C9 CASP14 CD44 CDH13 CFH CADM4 CALR C2 C1QA C1QC CFHR1 CA1 BLVRB ECRG4 C4BPA CD14 C1QB CDH2 C8A CFI CFD C1S C8B BTD CA2 C8G C4A CBR1 C3 C5 C1R C1RL C4B CACNA2D1 CARTPT BCAN AZGP1 C7
Column: 12014_2024_9493_MOESM2_ESM.pdf-1-Protein_Name

Genes (41): COL6A3 CFL1 CST3 CTSA ENO2 CLEC3B CKB COL6A1 EFEMP1 CHI3L2 CPN2 ENDOD1 CNTN1 CLU DBI CPE CRTAC1 COL18A1 CLCNKB ECM1 DPYSL2 F10 ERN1 CRP CHI3L1 CTSZ ENPP2 CSF1 DAG1 EIF5A CTSL CPVL CTSB CNTN2 CPN1 CTSD CTSH EPHA4 CPB2 CPQ CP
Column: 12014_2024_9493_MOESM2_ESM.pdf-2-Protein_Name

Genes (41): FGA HGFAC GPX3 GSN FCGR3A GPI F2 GGH F5 FBLN1 HSPA5 HEXB HP FGB FCN3 F12 FUCA1 GC FGG HPR HPX HBB HRG F13B GSTP1 GAPDH HBA1 GM2A GDI2 FN1 FUCA2 HBD HSP90AA1 GOT1 F9 FAM3C FETUB FLNA FSTL1 GPLD1 HBG2
Column: 12014_2024_9493_MOESM2_ESM.pdf-3-Protein_Name

Genes (41): NTM LYVE1 LGALS3BP LUM OMG PAM MAN1A1 PCSK9 LIAS ORM1 MMP2 MST1 MASP1 PLTP PFN1 LTF NBL1 PEBP4 PGLYRP2 LYZ NPC2 NRXN2 PLG LGALS1 LSAMP OGN PEPD ORM2 NEGR1 NRXN3 PEBP1 LRG1 PGK1 PCOLCE NUCB1 MDH1 NPTX1 NPTXR LMAN2 PENK NEO1
Column: 12014_2024_9493_MOESM2_ESM.pdf-6-Protein_Name

Genes (41): SERPINA4 PRDX1 SERPINA6 SERPINC1 SELL PON1 PRDX6 SERPINA7 SERPINF2 PPIB SERPINA5 SCRG1 S100A8 PRG4 SERPINA10 PPIA SCG2 PTPRZ1 SELENOP PSAT1 PROS1 SHBG SERPINI1 SERPING1 SERPINA1 PROC RBP4 SCG5 RARRES2 PRDX2 SERPINF1 SAA4 PPBP PLXDC2 PROCR QSOX1 SERPIND1 SERPINA3 PROZ PTPRG PMFBP1
Column: 12014_2024_9493_MOESM2_ESM.pdf-7-Protein_Name

Genes (41): YWHAE TALDO1 TPM4 VGF TPP2 YWHAZ CAT UBC CSTB VIP TPP1 TTR TFRC SKP1 VIM SPARC CORO1A VWF VCAN TAGLN2 SYT2 SOD3 SPP1 TGFBI SYNE3 TREM2 TXN VCAM1 TUBB THBS1 TUBA1B TUBB4B TIMP1 SIRPA TPI1 TNXB TF WFIKKN2 SOD1 VTN VASN
Column: 12014_2024_9493_MOESM2_ESM.pdf-8-Protein_Name

Genes (34): AK1 SERPINB1 HSPA1B SH3BGRL YWHAQ S100A9 YWHAG S100A1 HBE1 MIF SH3BGRL3 SLC4A1 CTSC SELENBP1 COL1A1 TKT IGFBP2 FCGBP GPR37L1 PEA15 TGOLN2 PRSS3 SULF2 H4C1 PI16 YWHAB GSTO1 KRT2 ENO1 PGAM1 THBS2 PKM MARCKS KRT9
Column: 12014_2024_9493_MOESM2_ESM.pdf-9-Protein_Name

Genes (38): B2M A2M C1QA AGT AZGP1 APOL1 APOC3 APOH APOC2 APLP1 APOM C1QC BLVRB ACTA2 APOA2 TTLL3 ACTBL2 A1BG ALDOA APOD ACSBG2 ATRN APOA1 AHSG AFM APP BCAN ALB C1QB B4GAT1 ALDOC ADIPOQ ATP6AP1 APOA4 APLP2 BTD AMBP ACTB
Column: 12014_2024_9493_MOESM2_ESM.pdf-10-Protein_Name

Genes (42): C1R CDH13 CA2 CLSTN1 COL18A1 C3 CNDP1 CLEC3B CHL1 CBR1 CNTN2 CFL1 CPB2 COL6A1 CHI3L1 C7 C8A CA1 CHI3L2 C1S CHGB CFH C4A C8G CNTN1 CLU C1RL COL6A3 C9 C2 C5 C4B CKB CHGA C4BPA CP ECRG4 CD44 C8B CFI CFD CFHR1
Column: 12014_2024_9493_MOESM2_ESM.pdf-11-Protein_Name

Genes (42): ENDOD1 CRP ECM1 ENPP2 FETUB FAM3C FN1 CPE GGH CPN1 GOT1 EPHA4 FGB CPQ FUCA2 CRTAC1 CTSD GDI2 GM2A F5 DAG1 ERN1 CST3 GAPDH F9 GC EFEMP1 FGG DKK3 CPVL CTSB F12 CSF1 ENO2 DBI FGA CTSL FBLN1 F2 FCGR3A FSTL1 EIF5A
Column: 12014_2024_9493_MOESM2_ESM.pdf-12-Protein_Name

Genes (21): GSN GSTP1 HSPG2 ICOSLG HPR HPX GPLD1 HTRA1 HSPA8 HP HSPA5 HBB HBA1 HBD GPX3 HSP90AA1 IGFBP6 HGFAC IGFBP7 HRG HBG2
Column: 12014_2024_9493_MOESM2_ESM.pdf-13-Protein_Name

Genes (42): PLTP NCAM1 LYVE1 LBP OGN NRCAM PFN1 PEPD LDHA LAMP2 PLG LCAT PCSK1N LGALS1 LGALS3BP LSAMP LMAN2 NPTX1 NEGR1 OMG ORM1 PGLYRP2 PCOLCE LIAS NRXN3 ORM2 NUCB1 NEO1 PLXDC2 LCP1 PAM LTF NPC2 PEBP1 MMP2 LDHB PPIA PEBP4 MDH1 LUM LRG1 PGK1
Column: 12014_2024_9493_MOESM2_ESM.pdf-15-Protein_Name

Genes (42): PPIB SCG2 SAA1 SERPINF2 SERPINA10 PROS1 SERPINA1 S100A8 SERPINA7 SOD1 SKP1 PRDX1 PROCR PRDX6 SCRG1 SERPINA6 SERPING1 SELL SPP1 SERPINA5 PRG4 SPARCL1 PROC SERPIND1 PROZ QSOX1 SOD3 SHBG SERPINC1 SCG5 TALDO1 SERPINF1 PTPRZ1 SAA4 SCG3 SERPINA4 PTGDS SERPINA3 RARRES2 PRDX2 RBP4 SPARC
Column: 12014_2024_9493_MOESM2_ESM.pdf-16-Protein_Name

Genes (40): PGAM1 HSPA1B VIM TREM2 THY1 VTN TPP1 YWHAE S100A9 CSTB H4C1 TUBB4B ENO1 TGFBI TIMP1 TPI1 GSTO1 THBS1 COL1A1 MARCKS GPR37L1 MIF TPM4 SELENBP1 PKM TPP2 PI16 VCAN YWHAZ CAT TXN TUBA1B VGF TTR TF VASN WFIKKN2 VIP YWHAQ UBC
Column: 12014_2024_9493_MOESM2_ESM.pdf-17-Protein_Name

Genes (39): ALDOA AMBP ADIPOQ AHSG CD44 C4BPA CA1 CBR1 CACNA2D1 ALB AGT ECRG4 CDH13 ALDOC CDH2 CD14 C8B A1BG C3 ABHD14B C6 ACTA2 C7 ACTB C9 APCS CARTPT C4B AGRN ACTBL2 C4A CA2 C5 AFM CASP14 A2M C8G ACSBG2 C8A
Column: 12014_2024_9493_MOESM2_ESM.pdf-18-Protein_Name

Genes (38): APOL1 C1S C1RL GC APP APOD GPX3 APOA4 BCHE GPLD1 APOH APOM APOE APOF AZGP1 B2M APOC3 ATRN APOA1 BTD C1QB ATP6AP1 C1QA GM2A GAPDH C2 B4GAT1 GGH APOA2 C1R APOC1 APLP1 GDI2 APOB BCAN GSN APLP2 C1QC
Column: 12014_2024_9493_MOESM2_ESM.pdf-19-Protein_Name

Genes (40): CKB CFL1 HRG HSP90AA1 CLEC3B CHI3L2 HEXB COL18A1 HBD HP GSTP1 CHGA CLSTN1 HTRA1 CNTN1 HYAL1 HBB CHGB CFHR1 CHL1 CFH CFI COL6A3 CNTN2 CNDP1 CFD HSPG2 CLU CHI3L1 HBG2 HPR HGFAC HPX COL6A1 HSPA8 HBA1 ICOSLG CP HABP2 HSPA5
Column: 12014_2024_9493_MOESM2_ESM.pdf-20-Protein_Name

Genes (36): F2 CTSD CPE FETUB EFEMP1 FBLN1 F5 CST3 FCN3 CPN1 FGB FGA CRTAC1 CTSH CRP CPVL ERN1 EIF5A DKK3 DBI CPN2 FCGR3A ENDOD1 CTSB ECM1 CPB2 ENPP2 CPQ F9 F12 ENO2 FAM3C DAG1 F10 F13B CSF1
Column: 12014_2024_9493_MOESM2_ESM.pdf-21-Protein_Name

Genes (39): MMP2 LMAN2 LUM LGALS3BP FLNA NPC2 LYZ NRCAM PCSK1N NBL1 ORM1 FGG MST1 LDHA OGN PCOLCE FUCA2 ORM2 LBP NCAM1 LIAS NEO1 NUCB1 NRXN3 MASP1 MBL2 LAMP2 FSTL1 LCP1 NPTX1 LRG1 LDHB LCAT PAM MAN1A1 FN1 NEGR1 LYVE1 NTM
Column: 12014_2024_9493_MOESM2_ESM.pdf-22-Protein_Name

Genes (41): PTPRG PGK1 PCSK9 SCG3 PEPD RBP4 PRDX6 PLXDC2 SAA4 PTGDS PMFBP1 PROS1 SCG2 PON1 PZP PEBP1 S100B PRG4 S100A8 PFN1 PF4 QSOX1 SCG5 PLTP PEBP4 SCRG1 PROCR PGLYRP2 PON3 PRDX1 PPIA PLG RARRES2 PTPRZ1 SAA1 PPBP PPIB PENK PRDX2 PROC PROZ
Column: 12014_2024_9493_MOESM2_ESM.pdf-23-Protein_Name

Genes (41): TUBA1B SERPINA10 SPP1 THBS1 SERPINA7 TIMP1 SPARC SIRPA TPM4 SERPING1 SYT2 SERPIND1 TREM2 SERPINC1 SERPINF1 TAGLN2 TPP2 SELENOP SERPINA1 SERPINA5 TPI1 TTR SYNE3 SERPINI1 SERPINA6 TGFBI THY1 TUBB4B TPP1 SHBG SELL SERPINA4 SPARCL1 TNXB TFRC SOD1 SOD3 SKP1 SERPINA3 SERPINF2 TF
Column: 12014_2024_9493_MOESM2_ESM.pdf-24-Protein_Name

Genes (17): IGFBP6 GFAP HSPA1B MARCKS YWHAQ DBH H4C1 IGFALS PI16 ENO1 CAT S100A9 PGAM1 IGFBP3 IGFBP7 PRSS3 GPR37L1
Column: 12014_2024_9493_MOESM2_ESM.pdf-27-Protein_Name

Genes (39): CD14 ADAM29 ECRG4 ACTBL2 CBR1 C7 ABHD14B CACNA2D1 C8A CARTPT CDH13 A2M C3 ADA2 C4BPA CDH6 C8G ACTA2 A1BG C4B ACTB CADM4 C4A CDH4 CDH2 CD99L2 CD44 C9 CADM3 ACSBG2 CA2 CD163 C8B CASP14 CA1 C5 CD59 CALR C6
Column: 12014_2024_9493_MOESM2_ESM.pdf-29-Protein_Name

Genes (38): ATP6AP1 APCS APOL1 APLP1 AFM APOA4 ALCAM ADIPOQ AEBP1 APOM AGT ATRN AGRN BTD ALB APOC3 APOA2 BCAN APOE APOA1 BGN APOH AZGP1 ART3 AHSG APOC1 APP ALDOC APOD B4GAT1 APLP2 BLVRB APOB ALDOA B2M ANXA5 AMBP B4GALT1
Column: 12014_2024_9493_MOESM2_ESM.pdf-30-Protein_Name

Genes (42): C1RL HSPG2 GNPTG C1QC HPR HTRA1 GSN GAPDH GPI HBB C1QA C2 C1R C16orf89 HBD C1QB HPX CFI HBA1 CFHR1 GOT1 ICOSLG HSPA5 GSTP1 HBG2 C1S HEXB CFD GC GPR37 GDI2 GM2A GPLD1 HRG HSPA8 HSP90AA1 HP CFH GGH GPX3 GALNT2 HGFAC
Column: 12014_2024_9493_MOESM2_ESM.pdf-31-Protein_Name

Genes (42): CNTN1 CTSD ECM1 CKB DSC2 CHGA DBI CHI3L1 CSF1 DKK3 CPB2 CHI3L2 CPVL CFL1 CTBS DPP7 CLCNKB CNTN2 CPE COL6A3 CTSB CNDP1 CP CHGB CHL1 COL6A1 CLEC3B CLSTN3 COL18A1 CLSTN1 CPQ CTSH CRP CST3 CTSA CLU DAG1 CTSL CRTAC1 CLEC11A CPN1 CPN2
Column: 12014_2024_9493_MOESM2_ESM.pdf-32-Protein_Name

Genes (42): FN1 FUCA2 ENDOD1 LRP1 LIAS LGALS1 FXYD6 LCP1 ENO2 FETUB FSTL1 ENPP2 LBP FGB FCGR3A LDHB F9 F5 LAMP2 FGA EFEMP1 EXTL2 FLNA F13B F12 LGALS3BP FUCA1 FGG ERN1 LRRC4B FAM3C FGFR2 LRG1 F13A1 EPHA4 LCAT EIF5A F2 LDHA LMAN2 FBLN1 F10
Column: 12014_2024_9493_MOESM2_ESM.pdf-33-Protein_Name

Genes (42): MCAM NEGR1 MAN2A2 NBL1 PAM PCSK1N NTM PDIA6 OMD OMG NPDC1 PCOLCE LYVE1 LUM NCAM2 NRXN3 NFASC NRCAM NUCB1 NEO1 ORM1 MBL2 MST1 MDH1 ORM2 NRXN2 NELL2 NCAM1 NPC2 NPTX1 PARK7 LSAMP OAF LYZ NPTXR OGN LTF MAN1A1 MEGF8 MMP2 NCAN MAN1C1
Column: 12014_2024_9493_MOESM2_ESM.pdf-34-Protein_Name

Genes (42): PON1 S100A8 PRG4 RBP4 PTPRZ1 PVALB PMFBP1 PRCP PZP RNASET2 PPIA QDPR RARRES2 PFN1 PEPD PTPRG PENK PROS1 PGK1 PROZ PEBP1 PRDX1 SCG2 PRDX2 PEBP4 SAA4 PIK3IP1 ROBO1 PTGDS PLXDC2 QPCT PLTP PGLYRP2 PROC PLG QSOX1 PRNP PROCR S100B SAA1 PPIB PRDX6
Column: 12014_2024_9493_MOESM2_ESM.pdf-35-Protein_Name

Genes (42): SEZ6 SKP1 SHBG TF TPI1 TNXB TFRC SERPINA3 SERPINF1 SPOCK1 SERPINA4 SYT2 TGFBI SEZ6L2 TIMP2 SERPINA6 SYNE3 SERPINA1 TAGLN SERPING1 SPARC THY1 TPP1 SERPINF2 THBS1 SCG5 SELL SERPINA5 SOD3 TIMP1 SERPINA7 SPARCL1 SOD1 TALDO1 SCG3 SCRG1 SERPIND1 SIRPA SERPINA10 SERPINC1 TPP2 SPP1
Column: 12014_2024_9493_MOESM2_ESM.pdf-36-Protein_Name

Genes (39): MYH9 ITIH5 GAP43 IGFALS LCN2 MAG PKM GSS H4C1 PGAM1 FTH1 GSTO1 BASP1 PEA15 PI16 MARCKS IL31RA HLA-C IGFBP2 MYH11 H2BC12 MOG BPGM CAT IGFBP5 PDIA3 IGFBP6 MSN NEFM CD99 MIF HSPA1B HEXA PNP GPR37L1 P4HB HPRT1 FTL ACAT2
Column: 12014_2024_9493_MOESM2_ESM.pdf-39-Protein_Name

Genes (39): CTSC FKBP1A CORO1A TNC COLEC12 DCN ENO1 RNASE1 SELENBP1 CCP110 CYRIB COTL1 YWHAG COL1A2 PRSS3 CTSS VSIG4 EEF1A1 CYCS SNCA PTPRN2 S100A9 CSF1R SOD2 TGOLN2 ESD YWHAB SERPINB1 PSMA1 TCN2 SH3BGRL3 FCGBP SH3BGRL YWHAQ TKT PSMA6 CSTB WDR1 SLC4A1
Column: 12014_2024_9493_MOESM2_ESM.pdf-40-Protein_Name

Genes (40): AGA SULF2 FRZB NPPC KRT2 CADM2 COL2A1 PCDHAC2 KRT10 CGREF1 HYOU1 ADGRL1 PAPLN NSG1 SEMA7A KIAA1549L BPNT2 ATP1A1 MFAP4 LTBP2 COL3A1 LAMA2 HSP90B1 COL6A2 ADGRB2 COL1A1 IGF2 NRP1 ADAM22 NID1 LY6H NID2 MRC1 PTPRS CADM1 MGAT1 MGP THBS2 GOLM1 NRN1
Column: 12014_2024_9493_MOESM2_ESM.pdf-41-Protein_Name

Genes (40): STAB1 GSR VSTM2B ECM2 RNASE6 RP1 SPOCK3 PPIC RGMB ENOPH1 ANXA2 SORCS3 S100A4 FMOD EFCAB14 FBN1 SEZ6L VSTM2A GANAB RNASE4 FRRS1L POMGNT1 FBLN5 SPON1 SEMA4B SDF4 PTPRD SLC3A2 CAPG ITM2B PRELP SUSD5 SHISA6 RNH1 ALDH1A1 ADAMTS1 KHSRP PODXL2 TMEM132A FABP3
Column: 12014_2024_9493_MOESM2_ESM.pdf-42-Protein_Name

Genes (6): ACSBG2 ABHD14B A1BG A2M ACAT2 ACTA2
Column: 12014_2024_9493_MOESM2_ESM.pdf-43-Protein; 12014_2024_9493_MOESM2_ESM.pdf-118-Protein

Genes (11): ACTB AFM ADGRL1 AEBP1 ACTBL2 ADGRB2 ADA2 ADAM22 ADIPOQ ADAM29 ADAMTS1
Column: 12014_2024_9493_MOESM2_ESM.pdf-44-Protein_Name

Genes (9): AHSG ALCAM AGT AFM ALB ALDH1A1 ALDOA AGRN AGA
Column: 12014_2024_9493_MOESM2_ESM.pdf-45-Protein_Name

Genes (8): ANXA2 ALDOC ANXA5 APLP1 APOA1 APLP2 APCS AMBP
Column: 12014_2024_9493_MOESM2_ESM.pdf-46-Protein_Name

Genes (6): APOC3 APOB APOA4 APOC1 APOA2 APOA1
Column: 12014_2024_9493_MOESM2_ESM.pdf-47-Protein_Name; 12014_2024_9493_MOESM2_ESM.pdf-122-Protein_Name

Genes (6): APOC3 APOF APOL1 APOH APOD APOE
Column: 12014_2024_9493_MOESM2_ESM.pdf-48-Protein_Name; 12014_2024_9493_MOESM2_ESM.pdf-123-Protein_Name

Genes (7): APOM ATP1A1 ATRN APP ART3 ATP6AP1 APOL1
Column: 12014_2024_9493_MOESM2_ESM.pdf-49-Protein_Name

Genes (9): B4GALT1 BCHE AZGP1 ATRN B4GAT1 BASP1 BGN B2M BCAN
Column: 12014_2024_9493_MOESM2_ESM.pdf-50-Protein_Name

Genes (8): C1QC BPGM C1QB BTD C1QA C16orf89 C1R BLVRB
Column: 12014_2024_9493_MOESM2_ESM.pdf-51-Protein_Name

Genes (6): C1S C3 C1RL C1R C2 ECRG4
Column: 12014_2024_9493_MOESM2_ESM.pdf-52-Protein_Name

Genes (6): C6 C4BPA C4A C3 C5 C4B
Column: 12014_2024_9493_MOESM2_ESM.pdf-53-Protein_Name; 12014_2024_9493_MOESM2_ESM.pdf-128-Protein_Name

Genes (6): C8A C7 C9 C8G C8B CA1
Column: 12014_2024_9493_MOESM2_ESM.pdf-54-Protein_Name

Genes (12): CACNA2D1 CADM2 CADM3 CASP14 CARTPT CALR CADM4 CA1 CA2 CADM1 CAPG CAT
Column: 12014_2024_9493_MOESM2_ESM.pdf-55-Protein_Name

Genes (10): CBR1 CCP110 CD59 CD99L2 CD99 CD14 CD44 CD163 CAT CDH13
Column: 12014_2024_9493_MOESM2_ESM.pdf-56-Protein_Name

Genes (8): CFHR1 CFD CDH2 CDH6 CFH CDH4 CFI CDH13
Column: 12014_2024_9493_MOESM2_ESM.pdf-57-Protein_Name

Genes (7): CFI CHGA CGREF1 CHGB CHI3L2 CFL1 CHI3L1
Column: 12014_2024_9493_MOESM2_ESM.pdf-58-Protein_Name

Genes (9): CLSTN1 CLU CLSTN3 CHI3L2 CHL1 CLCNKB CLEC3B CKB CLEC11A
Column: 12014_2024_9493_MOESM2_ESM.pdf-59-Protein_Name

Genes (9): CNTN1 COL2A1 COL6A1 CNDP1 CNTN2 COL1A1 COL3A1 COL1A2 COL18A1
Column: 12014_2024_9493_MOESM2_ESM.pdf-60-Protein_Name

Genes (10): COTL1 COL6A2 CPE CPB2 COL6A1 CPN1 CORO1A COLEC12 CP COL6A3
Column: 12014_2024_9493_MOESM2_ESM.pdf-61-Protein_Name

Genes (7): CPN1 CSF1 CPQ CRP CPVL CPN2 CRTAC1
Column: 12014_2024_9493_MOESM2_ESM.pdf-62-Protein_Name

Genes (10): CTSH CSF1R CTSD CTSB CTBS CSF1 CSTB CTSC CST3 CTSS
Column: 12014_2024_9493_MOESM2_ESM.pdf-63-Protein_Name

Genes (9): ECM1 DBH CYCS DAG1 DBI DPP7 DCN DKK3 DSC2
Column: 12014_2024_9493_MOESM2_ESM.pdf-64-Protein_Name

Genes (8): ENO1 ENO2 ENDOD1 EIF5A ECM2 EEF1A1 EFEMP1 EFCAB14
Column: 12014_2024_9493_MOESM2_ESM.pdf-65-Protein_Name

Genes (10): ENO2 F13A1 ERN1 EPHA4 F12 F10 ENPP2 ENOPH1 EXTL2 ESD
Column: 12014_2024_9493_MOESM2_ESM.pdf-66-Protein_Name

Genes (8): FBLN1 F2 F5 FABP3 FAM3C F13B CYRIB F9
Column: 12014_2024_9493_MOESM2_ESM.pdf-67-Protein_Name

Genes (9): FBLN1 FGB FBN1 FGA FBLN5 FETUB FCGR3A FCGBP FCN3
Column: 12014_2024_9493_MOESM2_ESM.pdf-68-Protein_Name

Genes (10): FMOD FGB FLNA FN1 FRZB FGG FRRS1L FSTL1 FKBP1A FGFR2
Column: 12014_2024_9493_MOESM2_ESM.pdf-69-Protein_Name

Genes (11): GAP43 GDI2 FTH1 FUCA1 FUCA2 GAPDH FXYD6 GC FSTL1 FTL GANAB
Column: 12014_2024_9493_MOESM2_ESM.pdf-70-Protein_Name

Genes (11): GOLM1 GM2A GDI2 GPR37L1 GFAP GPR37 GOT1 GGH GPLD1 GPI GNPTG
Column: 12014_2024_9493_MOESM2_ESM.pdf-71-Protein_Name

Genes (9): GPR37L1 GSTP1 GSTO1 GSS HBA1 GSN GPX3 GSR HABP2
Column: 12014_2024_9493_MOESM2_ESM.pdf-72-Protein_Name

Genes (8): HBG2 HEXB HGFAC HBA1 HBD HBB HEXA H2BC12
Column: 12014_2024_9493_MOESM2_ESM.pdf-73-Protein_Name

Genes (6): HPX HPR HP HRG H4C1 HLA-C
Column: 12014_2024_9493_MOESM2_ESM.pdf-74-Protein_Name

Genes (8): HSP90B1 HSPA1B HTRA1 HSPA8 HSP90AA1 HYAL1 HSPG2 HSPA5
Column: 12014_2024_9493_MOESM2_ESM.pdf-75-Protein_Name

Genes (9): IGF2 IGFALS IGFBP6 IGFBP7 IGFBP5 IGFBP3 ICOSLG HYOU1 IGFBP2
Column: 12014_2024_9493_MOESM2_ESM.pdf-76-Protein_Name

Genes (6): BPNT2 ITIH1 IL31RA ISLR IL6ST IGSF8
Column: 12014_2024_9493_MOESM2_ESM.pdf-87-Protein_Name; 12014_2024_9493_MOESM2_ESM.pdf-162-Protein_Name

Genes (8): ITIH5 ITM2B ITIH3 JCHAIN ITIH1 ITIH4 ITPR2 ITIH2
Column: 12014_2024_9493_MOESM2_ESM.pdf-88-Protein_Name

Genes (8): KNG1 KLKB1 JCHAIN KRT1 KHSRP KRT10 KIAA1549L KLK6
Column: 12014_2024_9493_MOESM2_ESM.pdf-89-Protein_Name

Genes (9): LBP LAMA2 LAMP2 LDHB LCN2 KRT2 LCP1 LCAT LDHA
Column: 12014_2024_9493_MOESM2_ESM.pdf-90-Protein_Name

Genes (9): LRG1 LMAN2 LGALS3BP LRRC4B LDHB LGALS1 LSAMP LIAS LRP1
Column: 12014_2024_9493_MOESM2_ESM.pdf-91-Protein_Name; 12014_2024_9493_MOESM2_ESM.pdf-166-Protein_Name

Genes (10): MAN1A1 LY6H MAN2A2 MAN1C1 LUM MAG LYZ LTBP2 LTF LYVE1
Column: 12014_2024_9493_MOESM2_ESM.pdf-92-Protein_Name

Genes (14): MEGF8 MOG MRC1 MSN MGP MARCKS MDH1 MBL2 MASP1 MGAT1 MCAM MIF MFAP4 MMP2
Column: 12014_2024_9493_MOESM2_ESM.pdf-93-Protein_Name

Genes (11): MST1 MYH11 NCAM1 NEGR1 NBL1 NELL2 NEFM NEO1 MYH9 NCAN NCAM2
Column: 12014_2024_9493_MOESM2_ESM.pdf-94-Protein_Name

Genes (11): NPDC1 NRN1 NRCAM NPTX1 NPPC NID1 NEO1 NFASC NID2 NPC2 NPTXR
Column: 12014_2024_9493_MOESM2_ESM.pdf-95-Protein_Name

Genes (10): OAF NRXN2 OGN NSG1 OMD NTM NUCB1 NRP1 NRXN3 OMG
Column: 12014_2024_9493_MOESM2_ESM.pdf-96-Protein_Name

Genes (9): PAPLN PCOLCE P4HB ORM2 PCDHAC2 PARK7 PAM ORM1 PCSK1N
Column: 12014_2024_9493_MOESM2_ESM.pdf-97-Protein_Name

Genes (10): PDIA3 PDIA6 PEBP4 PEA15 PCSK9 PEBP1 PCSK1N PF4 PEPD PENK
Column: 12014_2024_9493_MOESM2_ESM.pdf-98-Protein_Name

Genes (7): PGAM1 PI16 PKM PIK3IP1 PGK1 PGLYRP2 PFN1
Column: 12014_2024_9493_MOESM2_ESM.pdf-99-Protein_Name

Genes (8): PON1 PLG PODXL2 PNP PLXDC2 POMGNT1 PMFBP1 PLTP
Column: 12014_2024_9493_MOESM2_ESM.pdf-100-Protein_Name

Genes (10): PRDX2 PRDX1 PPIB PPIA PPIC PON3 PON1 PPBP PRCP PRDX6
Column: 12014_2024_9493_MOESM2_ESM.pdf-101-Protein_Name

Genes (7): PRG4 PROC PRELP PROS1 PROCR PRNP PRDX6
Column: 12014_2024_9493_MOESM2_ESM.pdf-102-Protein_Name; 12014_2024_9493_MOESM2_ESM.pdf-177-Protein_Name

Genes (12): PTPRS PVALB PROZ PTPRD PZP PSMA6 PTPRZ1 PTPRN2 PRSS3 PTGDS PSMA1 PTPRG
Column: 12014_2024_9493_MOESM2_ESM.pdf-103-Protein_Name

Genes (12): QSOX1 QDPR RNASE6 QPCT RGMB RNASE1 RNASE4 PZP RBP4 RNH1 RARRES2 RNASET2
Column: 12014_2024_9493_MOESM2_ESM.pdf-104-Protein_Name

Genes (9): RP1 S100A9 SCG5 SCG3 SCG2 S100A4 S100B S100A8 ROBO1
Column: 12014_2024_9493_MOESM2_ESM.pdf-105-Protein_Name

Genes (10): SELENOP SCG5 SCRG1 SELL SEMA4B SDF4 SELENBP1 SERPINA1 SERPINA10 SEMA7A
Column: 12014_2024_9493_MOESM2_ESM.pdf-106-Protein_Name

Genes (6): SERPINA7 SERPINB1 SERPINA5 SERPINA3 SERPINA4 SERPINA6
Column: 12014_2024_9493_MOESM2_ESM.pdf-107-Protein_Name

Genes (6): SERPING1 SERPINC1 SERPINF2 SERPINF1 SERPINI1 SERPIND1
Column: 12014_2024_9493_MOESM2_ESM.pdf-108-Protein_Name

Genes (13): SHBG SLC3A2 SKP1 SLC4A1 SH3BGRL3 SIRPA SEZ6L SEZ6L2 SEZ6 SNCA SH3BGRL SHISA6 SOD1
Column: 12014_2024_9493_MOESM2_ESM.pdf-109-Protein_Name

Genes (10): SORCS3 SPON1 SPARC SPOCK3 SPOCK1 SOD1 SPP1 SOD2 SPARCL1 SOD3
Column: 12014_2024_9493_MOESM2_ESM.pdf-110-Protein_Name

Genes (11): SPP1 SAA4 SYT2 STAB1 SUSD5 TAGLN2 TALDO1 SYNE3 TAGLN SAA1 SULF2
Column: 12014_2024_9493_MOESM2_ESM.pdf-111-Protein_Name

Genes (8): TFRC THY1 TGOLN2 TGFBI TCN2 THBS2 TF THBS1
Column: 12014_2024_9493_MOESM2_ESM.pdf-112-Protein_Name

Genes (10): TNXB TPP2 TPP1 THY1 TPI1 TPM4 TIMP2 TIMP1 TNC TKT
Column: 12014_2024_9493_MOESM2_ESM.pdf-113-Protein_Name

Genes (6): TREM2 TTR TXN UBC TUBB4B TUBA1B
Column: 12014_2024_9493_MOESM2_ESM.pdf-114-Protein_Name

Genes (7): VASN VGF VCAN VSIG4 VIM VIP VCAM1
Column: 12014_2024_9493_MOESM2_ESM.pdf-115-Protein_Name

Genes (11): VWF YWHAQ VSTM2A WDR1 VSTM2B YWHAB YWHAG WFIKKN2 VTN YWHAE YWHAZ
Column: 12014_2024_9493_MOESM2_ESM.pdf-116-Protein_Name

Genes (10): ADAM29 AFM ACTBL2 ADA2 ADIPOQ AEBP1 ACTB ADGRB2 ADAMTS1 ADGRL1
Column: 12014_2024_9493_MOESM2_ESM.pdf-119-Protein_Name

Genes (8): AHSG AGA AGT ALCAM ALB AGRN ALDOA ALDOC
Column: 12014_2024_9493_MOESM2_ESM.pdf-120-Protein_Name

Genes (7): AMBP ANXA2 ALDOC APCS APLP2 APLP1 ANXA5
Column: 12014_2024_9493_MOESM2_ESM.pdf-121-Protein_Name

Genes (6): APP ART3 ATP6AP1 APOL1 ATRN APOM
Column: 12014_2024_9493_MOESM2_ESM.pdf-124-Protein_Name

Genes (8): ATRN B2M BASP1 BCAN B4GAT1 AXL AZGP1 B4GALT1
Column: 12014_2024_9493_MOESM2_ESM.pdf-125-Protein_Name

Genes (9): C16orf89 C1QC BTD BGN BLVRB C1QB C1QA BPGM BCHE
Column: 12014_2024_9493_MOESM2_ESM.pdf-126-Protein_Name

Genes (6): C1RL C1QC C1R C2 ECRG4 C1S
Column: 12014_2024_9493_MOESM2_ESM.pdf-127-Protein_Name

Genes (6): C9 C6 C8G C7 C8B C8A
Column: 12014_2024_9493_MOESM2_ESM.pdf-129-Protein_Name

Genes (11): CALR CAP1 CADM4 CADM2 CADM1 CADM3 CAPG CA2 CA1 CACNA2D1 CARTPT
Column: 12014_2024_9493_MOESM2_ESM.pdf-130-Protein_Name

Genes (9): CD163 CD44 CD99 CASP14 CAT CD14 CCP110 CD59 CBR1
Column: 12014_2024_9493_MOESM2_ESM.pdf-131-Protein_Name

Genes (8): CDH13 CDH4 CDH2 CD99L2 CFD CFH CFHR1 CDH6
Column: 12014_2024_9493_MOESM2_ESM.pdf-132-Protein_Name

Genes (6): CHGB CFI CFL1 CHI3L1 CHGA CHI3L2
Column: 12014_2024_9493_MOESM2_ESM.pdf-133-Protein_Name

Genes (9): CKB CLEC3B CLSTN1 CLCNKB CHI3L2 CLIC1 CHL1 CLSTN3 CLEC11A
Column: 12014_2024_9493_MOESM2_ESM.pdf-134-Protein_Name

Genes (9): CLU COL1A1 CNTN1 COL15A1 COL1A2 COL18A1 COL2A1 CNDP1 CNTN2
Column: 12014_2024_9493_MOESM2_ESM.pdf-135-Protein_Name

Genes (10): CORO1A CPB2 CPE COL3A1 COTL1 COL5A1 CP COL6A1 COLEC12 COL6A3
Column: 12014_2024_9493_MOESM2_ESM.pdf-136-Protein_Name

Genes (6): CRP CPQ CPVL CPE CPN1 CPN2
Column: 12014_2024_9493_MOESM2_ESM.pdf-137-Protein_Name

Genes (10): CTSC CTSB CTSA CSF1R CRTAC1 CTSD CTBS CSTB CST3 CSF1
Column: 12014_2024_9493_MOESM2_ESM.pdf-138-Protein_Name

Genes (11): CTSZ CTSS DBI CYCS DKK3 CTSH CTSL DCN CUTA DAG1 DBH
Column: 12014_2024_9493_MOESM2_ESM.pdf-139-Protein_Name

Genes (11): DSC2 ECM1 DPYSL2 ENDOD1 EFEMP1 ECM2 DPP7 EIF5A DNER EEF1A1 EFCAB14
Column: 12014_2024_9493_MOESM2_ESM.pdf-140-Protein_Name

Genes (9): ENO2 ESD EPHA4 EXTL2 ENOPH1 F10 ERN1 ENPP2 ENO1
Column: 12014_2024_9493_MOESM2_ESM.pdf-141-Protein_Name

Genes (8): F13A1 F9 FAM3C F2 F5 F10 F12 F13B
Column: 12014_2024_9493_MOESM2_ESM.pdf-142-Protein_Name

Genes (10): FBLN5 FCGR3A FETUB FCGR2A FBLN1 CYRIB FCGBP FAM3C FBN1 FCN3
Column: 12014_2024_9493_MOESM2_ESM.pdf-143-Protein_Name

Genes (8): FGA FMOD FGG FLNA FGB FKBP1A FN1 FGFR2
Column: 12014_2024_9493_MOESM2_ESM.pdf-144-Protein_Name

Genes (11): FUCA1 FSTL1 FUCA2 GALNT2 FXYD6 GAP43 GANAB FTL FRZB GAPDH FTH1
Column: 12014_2024_9493_MOESM2_ESM.pdf-145-Protein_Name

Genes (8): GC GNPTG GGH GOLM1 GDI2 GFAP GM2A GLOD4
Column: 12014_2024_9493_MOESM2_ESM.pdf-146-Protein_Name

Genes (9): GPR37L1 GPR37 GOT1 GSN GSS GRB2 GPLD1 GPX3 GPI
Column: 12014_2024_9493_MOESM2_ESM.pdf-147-Protein_Name

Genes (7): HBE1 HBD HBB GSTP1 HBG2 HBA1 GSTO1
Column: 12014_2024_9493_MOESM2_ESM.pdf-148-Protein_Name

Genes (10): HPR HBG2 HP HLA-C HGFAC H4C1 H2BC12 HEXA HEXB H1-4
Column: 12014_2024_9493_MOESM2_ESM.pdf-149-Protein_Name

Genes (9): HRG HPX HSPA1B HPR HSPA5 HSP90AA1 HSPA8 HPRT1 HSP90B1
Column: 12014_2024_9493_MOESM2_ESM.pdf-150-Protein_Name

Genes (9): ICOSLG HYOU1 IGF2 IGFBP2 HTRA1 HSPG2 IGFALS HSPA8 HYAL1
Column: 12014_2024_9493_MOESM2_ESM.pdf-151-Protein_Name

Genes (7): ITIH3 ITIH5 ITM2B ITIH2 ITPR2 ITIH4 ITIH1
Column: 12014_2024_9493_MOESM2_ESM.pdf-163-Protein_Name

Genes (9): LAMA2 KLK6 KRT2 LAMP2 KLKB1 JCHAIN KNG1 KIAA1549L KRT1
Column: 12014_2024_9493_MOESM2_ESM.pdf-164-Protein_Name

Genes (7): LCP1 LBP LDHB LCAT LCN2 LDHA LAMP2
Column: 12014_2024_9493_MOESM2_ESM.pdf-165-Protein_Name

Genes (9): MAG LTBP2 LTF LYVE1 MAN1A1 LUM LY6H LYZ MAN1C1
Column: 12014_2024_9493_MOESM2_ESM.pdf-167-Protein_Name

Genes (12): MMP2 MAN2A2 MEGF8 MBL2 MIF MGAT1 MDH1 MCAM MOG MASP1 MGP MARCKS
Column: 12014_2024_9493_MOESM2_ESM.pdf-168-Protein_Name

Genes (13): NEGR1 NCAM2 MSN MYH11 MYH9 NEO1 NEFM NCAN MRC1 NBL1 NCAM1 NELL2 MST1
Column: 12014_2024_9493_MOESM2_ESM.pdf-169-Protein_Name

Genes (11): NFASC NPTXR NPPC NPDC1 NPC2 NRP1 NRN1 NID2 NPTX1 NRCAM NID1
Column: 12014_2024_9493_MOESM2_ESM.pdf-170-Protein_Name

Genes (12): OMG NSF NTM NUCB1 OGN ORM2 NRXN3 OAF NRXN2 NSG1 OMD ORM1
Column: 12014_2024_9493_MOESM2_ESM.pdf-171-Protein_Name

Genes (11): PCOLCE PDIA3 ORM2 PDGFB P4HB PCDHAC2 PCSK1N PAPLN PCSK9 PARK7 PAM
Column: 12014_2024_9493_MOESM2_ESM.pdf-172-Protein_Name

Genes (9): PEBP4 PEPD PGD PENK PEBP1 PDIA6 PGAM1 PFN1 PEA15
Column: 12014_2024_9493_MOESM2_ESM.pdf-173-Protein_Name

Genes (7): PGK1 PIK3IP1 PKM PI16 PLD3 PGLYRP2 PLG
Column: 12014_2024_9493_MOESM2_ESM.pdf-174-Protein_Name

Genes (10): PLXDC2 PMFBP1 POSTN PODXL2 POMGNT1 PNP PLG PON1 PLTP PON3
Column: 12014_2024_9493_MOESM2_ESM.pdf-175-Protein_Name

Genes (8): PPIA PRDX6 PPBP PRDX2 PRDX1 PPIB PPIC PRCP
Column: 12014_2024_9493_MOESM2_ESM.pdf-176-Protein_Name

Genes (10): PTGDS PSMA6 PTPRS PTPRG PTPRN2 PTPRZ1 PSAP PRSS3 PROZ PTPRD
Column: 12014_2024_9493_MOESM2_ESM.pdf-178-Protein_Name

Genes (11): RNASE4 RGMB QPCT RBP4 PVALB QDPR RARRES2 RNASE6 PZP QSOX1 RNASE1
Column: 12014_2024_9493_MOESM2_ESM.pdf-179-Protein_Name

Genes (9): RNASET2 S100B S100A1 SCG3 ROBO1 S100A8 S100A9 RNH1 SCG2
Column: 12014_2024_9493_MOESM2_ESM.pdf-180-Protein_Name

Genes (10): SCG5 SEMA4B SELENBP1 SERPINA1 SEMA7A SCG3 SELL SDF4 SCRG1 SELENOP
Column: 12014_2024_9493_MOESM2_ESM.pdf-181-Protein_Name

Genes (6): SERPINA4 SERPINA6 SERPINA5 SERPINA3 SERPINA10 SERPINA1
Column: 12014_2024_9493_MOESM2_ESM.pdf-182-Protein_Name

Genes (6): SERPINB1 SERPINF2 SERPINF1 SERPINC1 SERPINA7 SERPIND1
Column: 12014_2024_9493_MOESM2_ESM.pdf-183-Protein_Name

Genes (12): SEZ6L2 SERPING1 SIRPA SIAE SKP1 SERPINI1 SHISA6 SH3BGRL3 SH3BGRL SEZ6 SHBG SEZ6L
Column: 12014_2024_9493_MOESM2_ESM.pdf-184-Protein_Name

Genes (10): SOD2 SORCS3 SNCA SLC4A1 SOD3 SPARCL1 SKP1 SLC3A2 SPARC SOD1
Column: 12014_2024_9493_MOESM2_ESM.pdf-185-Protein_Name

Genes (12): SPOCK3 SUSD5 SPARCL1 SPOCK1 SAA1 SULF2 SYT2 STAB1 SYNE3 SPP1 SPON1 SAA4
Column: 12014_2024_9493_MOESM2_ESM.pdf-186-Protein_Name

Genes (9): TGOLN2 TFRC TGFBI TALDO1 TAGLN2 TF TCN2 SAA4 TAGLN
Column: 12014_2024_9493_MOESM2_ESM.pdf-187-Protein_Name

Genes (10): TIMP1 THBS1 TNC TIMP2 THBS2 TPI1 THY1 TKT TLN1 TNXB
Column: 12014_2024_9493_MOESM2_ESM.pdf-188-Protein_Name

Genes (6): TREM2 TPI1 TPM4 TPP2 TPP1 TTR
Column: 12014_2024_9493_MOESM2_ESM.pdf-189-Protein_Name

Genes (7): VCAN UBC TUBB4B VASN VCAM1 TXN TUBA1B
Column: 12014_2024_9493_MOESM2_ESM.pdf-190-Protein_Name

Genes (9): VSTM2B VTN VIM VSTM2A VGF VIP VWF WDR1 VSIG4
Column: 12014_2024_9493_MOESM2_ESM.pdf-191-Protein_Name

Genes (6): YWHAQ YWHAG WFIKKN2 YWHAB YWHAZ YWHAE
Column: 12014_2024_9493_MOESM2_ESM.pdf-192-Protein_Name

Paper: PMC11267790
